Gene lists read by software from the paper's tables and supplementary files (Rummagene). Names were converted to human gene symbols, whatever the organism studied; row order is not kept.

Genes (879): MSLN, ARHGAP24, ZBTB44, C9orf72, GPRASP1, DIP2A, HBB, CD5, FBXO32, VCPKMT, ZNF24, TPP2, AKAP13, LRP2BP, CUL4A, ERGIC2, PDE2A, LSMEM1, IFRD1, MBNL2, GNG2, TMX4, RBM47, RASSF5, CASZ1, ADH4, BBIP1, TYW5, MVB12B, POLK, TCP11L2, PRKCQ, BRD7, DENND4A, RBM48, RHOB, IDS, KLF6, DDX50, B3GLCT, VPS13B, MBNL1, DHX36, MIGA1, TEX14, SART3, RBBP6, TAMALIN, RASGEF1B, EID3, KCNT2, CTDSPL2, SRSF3, MYSM1, DDR1, NKX2-1, CCNJ, PCDHA2, SRMS, BCLAF1, PDE4B, MYO3B, CNR1, PPM1A, AKAP19, C1orf116, ADNP2, RAB11FIP2, SENP6, ARMC8, KBTBD2, PSPC1, ACTN1, COL1A2, RPRD2, LOC728743, FYB1, CPLX2, DSEL, RNMT, S1PR2, IQCN, ITGA2, ABTB3, NDE1, ERICH1, DPP4, KDM6B, RAB22A, TCF7L2, ARX, HOXA7, MTMR10, CSRNP1, SAXO5, CYP2C9, CPD, ZNF331, IFT57, DCAF8, TMPRSS3, ARL4A, EIF1, KDM5B, FGD6, LATS1, BORCS6, HSPA13, LRRC41, MTO1, SMAD7, AJAP1, SPATA32, ZNF746, C2CD3, ARHGEF15, DCAF16, RAB18, FAM241A, ANGEL2, KLF11, CRHR1, CXCR4, RSPH4A, PELI1, COL1A1, ABCD1, PTP4A1, COBLL1, TNNI3K, IRF1, PITHD1, DDIT3, PABPC4L, CREBRF, SAR1B, KLF3, RGS8, DCAF4L2, SMCHD1, CIRSR, CD80, DNAJC22, ANGPTL3, HSPA9, RALGAPA1, PNO1, PTGER3, SP2, DAOA, FBXO33, FBXO42, SLC3A1, RBMXL2, BTNL9, TLCD4, ANKLE2, PCGF5, WHAMM, ABCG1, KBTBD6, BCAN, ADRB3, NSUN7, CCDC157, KPNA5, NIPAL4, SEMA4C, LONRF1, ARID2, HMX1, RREB1, GIMAP5, L3MBTL3, TRAF4, STON1, FYTTD1, FOSL1, FBXO3, SRSF8, SREK1, GORAB, CDS2, KCNK7, VSNL1, PTBP1, ZNF335, STARD10, VAMP2, PRNP, USP42, RLIM, RSF1, PDXDC1, DYNLT3, LAMTOR3, NDFIP1, PDZD8, GAPVD1, CD8A, FOXP2, TFG, CRY2, AGAP3, MED6, BCL11B, SDHB, GABRB3, LYZ, SPINK4, PREX2, RB1CC1, EML4, KCNRG, KLF4, ETV3, MEGF6, SPATA31D1, IFFO2, OPA1, TNKS2, PCIF1, KRTAP9-9, MPP7, TAB3, RCHY1, B3GALT6, GUCY1A1, RARA, PVR, CSH1, TIGD4, ZFP36L2, SMAD4, GNAL, CDK17, ABHD13, HIPK1, PBX4, IVNS1ABP, RPS6KA5, MRPL39, PIGA, ZBTB21, NGDN, DCP2, ARSI, NEXMIF, MAFF, PRDM4, MPDZ, KDM7A, BST1, SSH2, GIMAP7, ABCA1, GPR87, TMEM88, UPB1, CD99L2, FZD8, ABHD5, MYADM, PDCD4, ICOSLG, USF3, EML5, OGFRL1, FGF9, ZER1, ABCB1, PSEN1, MAGEC3, TCF7, AHI1, ARAF, LRRC27, CAPN13, LDLRAD4, KIF1A, LMO4, SEC61A2, ANXA1, COL25A1, ZNF10, EDRF1, SLC49A4, DR1, C10orf90, RGS2, SIK3, KPNA1, RRP15, CFAP91, RIPOR1, DHX40, EPPIN, CHMP1B, POLR2M, PPP2CA, UMOD, CARD10, CWC25, DLGAP1, TMEM38B, CD28, ZNF639, ATXN7, MCF2L, MTMR12, TMEM37, PTPRG, ZBTB7A, SIM1, ZBTB33, RIPK1, RASSF3, HOMER3, MSTN, RASAL2, FKRP, GPR132, COPS2, CYLD, ATAD2B, LMTK2, FOSB, POSTN, PHF20, PPIL4, ST14, MOB4, MEX3C, CDC42, NEFL, STIM2, CDC14A, TLE1, WDR20, TRIM23, TMEM63B, NELL2, BTG1, TTC7A, NDUFAF5, SLC30A4, USP7, LMNA, SIAH1, RGS16, LPAR6, JMJD1C, SCNN1A, ZMAT1, NR4A2, LIMS3, NKAPD1, MPL, FOSL2, SEC61B, COL18A1, RAB7A, RNF103, DDA1, NRIP1, TNFAIP3, CDH8, PHLDA1, HYCC2, ARL5A, CFAP210, CLEC7A, EML2, CXCR3, ATP2B1, GUCA1C, AREL1, APBB2, BLID, RHBDD2, MAX, COX17, MAL, FFAR1, MATN3, KCNC3, VSIR, DLL1, GTF3C4, PLA2G3, SAMD5, ZNF821, TNRC6C, AHNAK, HIPK3, TUB, ZBTB16, SPOPL, POGK, FNDC11, PLK2, NDUFA7, MAGEB6, F11, PAX8, RBM38, FRS2, CACUL1, TTC28, RBPMS, TMEM87A, APOE, PGAP1, DUSP8, SMURF1, SPON1, ARHGEF28, FMN2, FZD7, GKAP1, BLTP1, GRIK5, WWP2, PIK3CA, SP3, COG3, CYCS, ARG1, ITCH, KLF7, ZBTB18, RAB2A, AREG, EIF5, ABI3BP, ZZEF1, TNRC18, PLK3, CASD1, ANKRD28, ICOS, MAP4K3, ABCC4, ZMYM5, IQSEC3, NR4A3, WTAP, TBX1, VIRMA, PLCL2, CHD1, MMP11, SERPINE1, FBXO28, RS1, NFKBIB, CAPN7, ING3, AKR1C2, GPR15, AEBP2, EPHA3, CSHL1, SLC8A1, PCDH8, TRIM63, LYPD6, MS4A5, METAP2, ZNF394, PHF1, CD2, EXOC5, TRA2A, TNNC2, HIF3A, B3GAT2, PCM1, ENY2, AUTS2, ZNF804B, PHC3, ZFAND2A, IL12A, NR4A1, CGRRF1, MTHFD2L, CRTAM, MAK, TRAPPC13, HNRNPH3, UTP6, ZBTB43, ANKRD13C, DUSP1, G3BP2, OBSL1, PCDHGA11, NBEA, RBM33, REM2, HIVEP1, SKP1, NCR2, ARID4A, KIF3A, CHRNA4, FAF1, HERC3, DCTN4, CFAP300, CSNK1A1, JUND, DYNC1I1, RELA, TNFAIP6, KCNH8, TNKS, CFTR, PIK3IP1, EYA4, RGS1, AFF4, IKZF5, NPRL2, ACOT6, FOXP4, SH2D1A, CDC20B, SIN3A, ADAM33, INO80D, ERMN, CTRL, UBE2I, KANSL3, DLG2, RAB21, KLHL24, TSTD2, MYH7B, USP30, OSGIN2, ATP11B, IGFBPL1, HNRNPC, KLRB1, PRR7, MYO5B, DCUN1D5, KAT6A, ATG5, DDR2, ANKRD65, CD3D, DDX52, KLHDC8A, CSH2, RNASEH1, ETNK1, CHD7, FEZF2, GNA12, DPEP3, COPA, CSGALNACT1, OPN1SW, NLRP4, ZBTB10, COQ10B, RMND5A, REN, PDE4D, MTSS2, MATN1, NLGN4X, ZFAND5, TNXB, BTBD7, CEP120, TAF5L, DICER1, TMEM67, CFAP410, MYNN, SQSTM1, RAPGEF2, EIF4G3, FEM1B, EFNA5, COL4A3, DDX3X, PPP4R3B, CCNL1, EREG, CEBPA, PLB1, POLR1F, SLC6A6, ACTR3, TRPC6, CRK, OSBP, PER1, ARL5B, TUBB2A, PLA2G2F, PATJ, TMF1, HBP1, GLIS3, LRRN2, NR1D2, MTMR3, TAPT1, EPHA6, RCOR3, SPATA18, GATA4, CTAG2, HNRNPLL, THRB, LZTFL1, ZBTB24, PARP8, RGCC, H3-3B, TRAT1, PTBP2, RNF10, GJB3, CDC14B, GRIK3, FOLH1, FAM177A1, BACH1, GATA3, UBE2B, NECAP2, TLN1, UGT2B15, SRSF11, TET3, TOR3A, AHR, PPIL6, VWA1, TSPYL1, NAP1L4, PPTC7, CALHM6, WDR26, SMARCD3, GABRB2, PFKFB2, TNFRSF25, TAGAP, MTMR6, DSTYK, ZEB1, RNF38, CARD14, C4orf33, RIT1, IL5RA, PMAIP1, MGAT4A, SLK, MED13, FGF18, ZNF430, H1-6, PPP1R15A, S1PR1, FAM169A, IL15, DNAJC21, ARID4B, IL1R1, RFX3, ARRDC4, NUB1, SPRY1, ARRDC2, EPB41L5, CCDC82, DNAH14, CARS1, CCL5, IL7R, CTBP1, IRAK2, CXCL16, CIRBP, FRMPD4, RC3H2, MMP28, MTSS1, AURKC, FAM117B, LRRN3, MYEF2, ISCA1, TEX35, COL3A1, DDX19B, EFHD2, GABPB1, NFKBID, SLC37A1, BRAF, RAB30, NAA15, CCDC66, NAMPT, IL6ST, FNIP1, KRAS, DNAJB9, LTF, SH2B3, CEP126, GH1, AP1S3, ZFY, ATG14, NUP58, BLTP3B, STK17A, B9D2, NFIB, ASCC3, TRIP11, YPEL5, VSIG4, CCPG1, CNST, ELL2, LMX1A, CORO7, BMPR2, CCDC93, CLDN19, ZNF326, CALM1, USP15, FOXK1, GRIA3, USP47, MLLT10, SPTBN4, CADM3, HNRNPH1, MAP9, SNRPE, KIF2B, RSPH1, MYT1L, CHPT1, EFCAB13, CXCL5, NCOA3, ESYT2, MED23, PRPF18, BCL2L10, RBM8A, DUSP16, USP8, XPR1, DENND1B, SAMD8, UBR4, SON, ZNF165, TXNL1, FAM204A, RICTOR, LIPJ, CNOT4, BAIAP3, ITK, IL6, DCUN1D1, GTPBP1, SNX9, IRS2, RPL27A, ZRANB1, GYPA, SKIL, TRIO, COX4I1, TPTE, CFAP221, MARCKS, DSG3, FIP1L1, LZTS3, WDR86, EIF4A2, LSAMP, FOS, FMNL1, ACSM3, HECA, APPL2, SLC24A4, VAV3, JMY, ZNF254, RNF138, ELK4, CH25H, SCN1A, DGCR2, TNIK, CUL2, SPINK5, CFAP45, RPS28, PAFAH1B2, CYP4A22, ZXDB, GABARAPL1, IP6K1, YTHDC1, CAND1, PARP6, ZNF571, RANBP2, WDR48, ZFC3H1, SAP30L, HES1, LARGE1, BCL2, ZNF451, ARIH1, RYK, EIF2AK3, USP38, UBXN1, KLF14, R3HCC1L, ANKRD44, PRP4K, MMP21, SMCR8, SUB1, OR2W1, C11orf58, TSC22D3, GNA13, EFHB, HNRNPD, ARHGEF40, SARAF, ACACB, MMP16, RPGR, EPSTI1, QKI, CUL1, MTRF1L, NCKIPSD, TCF25, CLEC11A, FERMT2, PRR15, FOXP1, PRKRA, HGD, JUNB, PSMD11, KCNQ5, TANK, ITGB8, EZR
Column: srep17957-s4.xls-Sheet1-FCD5_-__down
Caption: Supplementary Table S3

Genes (7): XBP1, BCL6, PAX5, IRF4, PRDM1, BACH2, FOXP1
Column: srep17957-s5.xls-Sheet1-Unnamed_1
Caption: Supplementary Table S4

Paper: PMC4675970 (part 3 of 3)
